Paper: PMC11021462
Gene lists read by software from the paper's tables and supplementary files (Rummagene). Names were converted to human gene symbols, whatever the organism studied; row order is not kept.

Column: 44318_2024_67_MOESM4_ESM.xlsx-Dataset_EV3-GO-term_analysis_of_co-expression_modules_confirmed_target_genes
Genes (858): AANAT, AARSD1, ABCB1, ABCB10, ABCC1, ACACA, ACP3, ACSL1, ACTG1, ACVR1, ADCY6, ADGRG1, ADIPOR2, AGL, AGO1, AHCTF1, AIFM2, AKAP12, AKAP8, AKR1A1, AKT2, ALG3, ANAPC1, ANKZF1, ANP32E, ANXA8, ANXA8L1, APAF1, APRT, ARCN1, ARFIP2, ARHGAP17, ARHGAP5, ARHGEF6, ARID3A, ARID4B, ARL15, ARRB2, ARRDC3, ARTN, ASCC3, ATAD3B, ATAT1, ATF1, ATG12, ATG2B, ATG4B, ATG5, ATG9A, ATM, ATP2A2, ATP6AP2, ATP6V0A1, ATP6V1F, ATP8A1, AURKA, AURKB, B4GALT5, BAG5, BARD1, BASP1, BAZ1A, BAZ1B, BCL2, BCL2L11, BCL6, BCL7A, BCL9, BDNF, BECN1, BGLAP, BIRC5, BIRC6, BMI1, BMP2, BMPR2, BNIP3L, BTRC, BZW2, CA12, CACFD1, CADM1, CALCOCO2, CAMK2D, CAPG, CAPRIN1, CARHSP1, CARM1, CASP3, CAST, CAT, CBL, CCDC134, CCL26, CCL3, CCL8, CCN2, CCNA1, CCNA2, CCND1, CCND2, CCNE1, CCNE2, CCNK, CCNY, CCR6, CCT7, CD38, CD40, CD69, CDC25A, CDC27, CDC34, CDC42, CDCA8, CDH1, CDIPT, CDK2, CDK4, CDK6, CDK9, CDKAL1, CDKN1A, CDKN1B, CDKN1C, CDS1, CEBPB, CEMIP2, CENPB, CENPV, CEP20, CFTR, CHAF1A, CHD1, CHD3, CHD4, CHEK2, CHL1, CHMP2A, CHMP3, CHPF2, CHRAC1, CHUK, CIAO1, CIAO2A, CISH, CIT, CLDN10, CLOCK, CLPX, CLUH, CMC1, CNDP2, CNST, COIL, COL1A2, COL3A1, COL4A1, COL4A4, COMMD9, COPG1, COPS2, COX7B, CPEB1, CPEB2, CPEB3, CPEB4, CPSF1, CREB1, CREB5, CRKL, CRYBG1, CS, CSNK1D, CTDSP2, CTHRC1, CTPS1, CUL1, CUL2, CUL3, CUL5, CUX1, CXCL12, CXCL2, CXCL8, CXCR4, CYB5A, CYLD, CYP2B6, CYP2J2, CYRIB, DAB2IP, DAP, DCD, DCTPP1, DDIT4, DDX10, DDX21, DDX28, DDX41, DDX49, DHFR, DHX16, DHX33, DHX57, DIAPH1, DICER1, DKK3, DLAT, DLL4, DNAAF5, DNAJC1, DNAJC11, DNM3, DNMT1, DOCK3, DOCK5, DPF2, DRG2, DSC2, DSG2, DSP, DUSP10, DUSP12, DUSP23, E2F1, E2F2, ECT2, EDEM3, EEF1E1, EGR1, EGR2, EHBP1, EHD4, EIF2B3, EIF2S1, EIF4A1, EIF4A2, EIF4G2, EIF5A2, ELOVL1, EMC6, ENG, EP300, EPB41L3, EPHA4, ERBB2, ERC1, EREG, ERG, ERGIC2, ERGIC3, ERO1A, ESR2, EZH2, EZR, F2, FADS2, FAM3A, FANCG, FAS, FASN, FASTKD4, FBN1, FBXW7, FGF9, FLAD1, FLOT1, FLT3, FN1, FNDC3A, FNIP1, FOXA1, FOXF2, FOXK1, FOXM1, FOXO1, FOXO3, FOXRED1, FXN, FZD5, G6PC1, GALNT2, GAPVD1, GATC, GDE1, GEMIN5, GEMIN7, GFM2, GGCT, GJA1, GLB1, GLO1, GLS, GNAI2, GP1BA, GPATCH4, GPC1, GPR78, GRHL1, GRPEL2, GSK3B, GSPT1, GSR, GTF3C4, GTPBP3, GYS1, GYS2, H3-3B, HAND2, HAT1, HAX1, HDAC2, HDAC4, HELLS, HES1, HIP1R, HIPK1, HIPK3, HMGA1, HMGA2, HMGB2, HMGN2, HNF1B, HNRNPDL, HOXA1, HOXB4, HRAS, HRG, HS2ST1, HSP90AA1, HSP90B1, HSPA4, IDH1, IDH2, IDI1, IER2, IFIT5, IFNB1, IFRD1, IGF1R, IGF2, IGF2BP1, IGF2BP2, IGF2BP3, IGSF3, IKZF1, IL11, IL12A, IL12RB2, IL1A, IL23A, IL6, IL6R, IMPDH1, IMPDH2, INPPL1, INTS11, INTS14, INTS5, INTS7, IPO4, IPO8, IRF1, IRS2, ITGA4, ITGA5, ITGA6, ITGAV, ITGB1, ITGB3, JAK1, KAT2A, KAT2B, KCTD12, KIDINS220, KIF2A, KLF2, KLF3, KLF4, KPNB1, KYAT3, LAMP1, LASP1, LATS2, LBR, LDHA, LDHB, LDLR, LGR4, LIF, LIMS1, LIN28A, LIN28B, LLPH, LMO2, LPAR1, LPCAT3, LPGAT1, LPL, LRIG1, LRP5, LRP6, LRRC4, LRRC40, LRRC47, LRRC8A, LSG1, LSM6, LZIC, MAFB, MAP2K2, MAP2K4, MAP2K6, MAP3K7, MAP3K8, MAP4K4, MAP7, MAP7D1, MAPK8, MAPK8IP1, MAPRE1, MARCKSL1, MAT2B, MBD2, MBNL1, MBNL2, MBNL3, MCAT, MCL1, MDM2, MDM4, MED23, MEF2C, MGME1, MIOS, MIPEP, MITF, MKRN2, MLLT1, MMP14, MMS22L, MOB1A, MOB1B, MPG, MRM1, MRM3, MRPL47, MRPS24, MRPS33, MSL3, MSMO1, MT2A, MTA1, MTFP1, MTOR, MTPN, MTRR, MTSS1, MTTP, MUC17, MUC4, MYB, MYC, MYCBP, MYCBP2, MYH1, MYH2, MYH4, MYL9, MYLIP, MYO1E, NAA15, NAA25, NAA40, NAA50, NAF1, NAMPT, NANOG, NARS2, NCAPG2, NCOR2, NDRG1, NDST1, NDUFAF7, NEDD4, NEK6, NFIA, NFIL3, NFIX, NHERF1, NIPBL, NLE1, NLK, NLRP3, NME6, NOD2, NOL6, NOLC1, NOP14, NOP53, NOTCH1, NOTCH2, NOTCH3, NOX4, NR1H4, NR2E1, NRAS, NRIP1, NRN1, NRP2, NSA2, NSMCE4A, NTM, NTRK3, NUBP2, NUDT19, NUP155, NUP214, NUP35, NVL, NXN, ODR4, OLFM4, ORC4, OSBPL10, OSBPL2, OSBPL8, OTULINL, OXA1L, OXNAD1, P2RX7, PAAF1, PAFAH1B3, PAK1, PAPSS1, PARP1, PARVB, PAX6, PCCB, PCDH8, PCGF5, PCLAF, PCMTD1, PCYT1A, PCYT1B, PDCD10, PDCD11, PDCD4, PDCD6, PDE12, PDGFRA, PDGFRB, PDHX, PDIA6, PDK1, PDK4, PDPR, PEX11B, PFN1, PGM3, PGRMC1, PHLPP1, PIGU, PIH1D1, PIK3CG, PIK3R1, PIK3R2, PIM1, PITHD1, PLCB3, PLD1, PLXDC2, PMF1, POLD2, POLD3, POLR1A, POLR1B, POLR2C, POLR2H, POLR2L, POLR3B, POLR3G, POM121, POM121C, POP1, POU4F2, PPARGC1A, PPID, PPM1G, PPP1CB, PPP1R14C, PPP1R7, PPP2CB, PPP2R5E, PRDM1, PRIM1, PRKAR2A, PRKCA, PRMT5, PRPS1, PRRC2A, PRXL2A, PSMD9, PSME3, PTBP2, PTCD1, PTEN, PTGR3, PTGS2, PTPA, PTPN11, PUM1, PUS1, PVR, PXDN, PYCR3, QRSL1, RAB23, RAB38, RAB3GAP2, RAD17, RAD21, RANBP6, RAP2A, RAP2C, RARB, RARG, RASAL2, RAVER2, RBFOX1, RBFOX2, RBM10, RBM12B, RBM19, RBM34, RCC1L, RDH10, RDX, RECK, REEP4, REV3L, RFFL, RFX6, RGS3, RGS5, RHOB, RHOG, RIOK2, RNF40, RNMT, RO60, ROCK1, RORA, RPIA, RPL3, RPP38, RPS5, RPS6KA3, RRM2, RRP1B, RRP7A, RRP8, RTCA, RUNX2, SATB1, SATB2, SCAF4, SCAMP1, SCAMP3, SCARB1, SCD, SCLY, SCRN1, SCYL1, SDAD1, SEC11A, SEC16A, SEC23B, SECISBP2L, SEMA3A, SEMA4C, SEMG2, SERPINE1, SET, SH3GLB1, SIGMAR1, SIRT1, SIX1, SLC15A1, SLC16A2, SLC1A4, SLC25A1, SLC25A12, SLC25A13, SLC25A19, SLC25A24, SLC25A32, SLC27A2, SLC2A1, SLC2A4, SLC30A1, SLC30A7, SLC35F6, SLC38A1, SLC38A2, SLC38A5, SMAD1, SMAD2, SMAD3, SMAD4, SMAD5, SMAD7, SMARCA1, SMARCA4, SMARCC1, SMARCD1, SMARCD3, SNAI1, SNAI2, SNAP23, SNX24, SOCS1, SOCS3, SOCS5, SOCS6, SOX4, SP1, SP100, SP3, SPCS3, SPR, SPRY2, SPRYD4, SPRYD7, SRCIN1, SRPRA, SRSF1, SRSF2, ST7L, STAT1, STAT3, STAT5A, STAT5B, STIM1, STMN1, SYNE1, SYNGR2, SYNPO2, TAF9, TAF9B, TAL1, TANC2, TBC1D13, TBC1D15, TCEAL1, TCEAL7, TCOF1, TERF2, TES, TFF1, TGFBR1, TGFBR2, TGIF2, THBS1, TIAM1, TIMM23, TIMM8A, TIMM9, TLR4, TMC7, TMED5, TMEM167A, TMEM201, TMEM33, TMEM64, TMEM65, TMTC3, TNFRSF10B, TNFSF10, TOE1, TOM1, TOP1, TOX, TP53, TP53BP1, TP53INP1, TP63, TPBG, TPP2, TRA2B, TRABD, TRAP1, TRIM24, TRIM63, TRIM8, TRIP12, TRMT1, TRNT1, TRPS1, TRUB2, TSC1, TSC22D3, TST, TTC9C, TTLL12, TUBGCP2, TWF1, TWIST1, TYMS, UBA3, UBAP2L, UBE2D2, UBE2D3, UBE2I, UBE2M, UBXN8, UCK2, UGT8, UHRF1, ULBP2, UNC13D, UQCRFS1, USF2, USO1, USP10, USP15, UTP15, UTP6, UVRAG, VAMP3, VEGFA, VIM, VMA22, VPS39, VPS51, VWA8, WARS2, WDR33, WDR4, WDR74, WDR75, WLS, WWP1, XIAP, XPO5, XPO7, XRN1, YBX3, ZC3H11A, ZEB1, ZFAND4, ZFAND5, ZFPM1, ZNF350, ZNF365, ZNF763, ZNRD2

Column: 44318_2024_67_MOESM4_ESM.xlsx-Dataset_EV3-Unnamed_3
Genes (629): ABCG2, ABL1, ABL2, ACTR2, ADAM12, ADAM9, ADAMTS9, ADCY9, AGO1, AGO4, AGTR1, AHR, AKT1, AKT2, AKT3, ALDH1A1, ALDH5A1, AMFR, AMIGO2, ANAPC16, ANKFY1, ANXA2, APAF1, APC, ARFIP1, ARFIP2, ARHGDIA, ARID2, ARID3A, ARID3B, ARL10, ARL15, ARL5B, ARL6IP5, ARMC2, ARNT, ARPC3, ATG3, ATG5, ATG9A, ATM, ATP6V1C1, AXIN2, B4GALT1, BACE1, BACH1, BAK1, BAX, BCL2, BCL2L11, BCL2L12, BCL6, BCL7A, BET1, BRPF3, C1QTNF6, C3orf18, CAB39, CACNA1C, CALCR, CARD10, CARD11, CARHSP1, CASP2, CASP3, CASZ1, CAV1, CBFB, CBR4, CBX7, CCDC82, CCL5, CCN1, CCND1, CCND2, CCNE1, CCNT2, CD276, CD34, CD4, CD68, CD93, CDC40, CDC42, CDC7, CDCA4, CDK2, CDK4, CDK6, CDK8, CDKN1A, CDKN1B, CDX2, CEACAM6, CEBPA, CEBPB, CEP41, CEP83, CHAF1A, CHD9, CHGA, CHRM1, CIAPIN1, CKAP5, CLDN1, CLEC5A, CLOCK, COL10A1, COL16A1, COL1A2, COL3A1, COL4A1, COL4A2, COL5A2, CPEB1, CPEB3, CPEB4, CREB1, CRKL, CRYBG1, CSF1R, CSNK1A1, CTDSPL, CTNNB1, CUL4B, CUX1, CXCL8, CXCR6, CYLD, CYP2C19, CYP2C8, CYP2U1, CYP51A1, DAG1, DAPK1, DCAF7, DCUN1D2, DDIT4, DDX3X, DET1, DHX40, DIABLO, DICER1, DIPK2A, DKK1, DLL4, DNAJB1, DNAJC19, DNMT1, DNMT3A, DNMT3B, DOCK1, DOCK3, DPP7, DSC2, DSG2, DUSP5, DUSP6, E2F1, E2F2, E2F3, E2F5, E2F6, EDEM3, EDN1, EGFR, EGR1, EIF4EBP1, ELAVL1, ELN, EMP1, ERBB2, ERBB3, EREG, ERMP1, ESRRA, ETNK2, ETS1, EXOSC2, FADD, FADS1, FAM135A, FAM177A1, FAM199X, FAM91A1, FAR1, FBN1, FBXW7, FGA, FGB, FGF7, FGG, FLI1, FLT1, FMNL2, FOS, FOXO1, FOXO3, FSTL1, FYRD1, GABARAPL1, GALNT14, GALNT7, GATA6, GATM, GCFC2, GCSAM, GLUL, GNA13, GOLT1B, GPD1L, GPM6B, GPR78, GPR85, GPX2, GRHL1, GRIA2, GRN, GSK3B, HAL, HAX1, HBP1, HDAC4, HDAC5, HERC4, HIF1A, HIPK2, HIVEP2, HK2, HMGA2, HMGB1, HMGCR, HOMEZ, HRAS, HSD17B12, HSDL1, ICAM1, IFI27, IFNAR1, IFNG, IFNGR1, IFT38, IGF1, IGF1R, IKBIP, IKBKE, IL13RA1, IL17RB, IL1RAPL1, IL1RN, IL2, IL6, IMPDH1, INPP4B, INPP5D, INPP5F, INTS6, ITGA11, ITGA5, ITGA6, ITGB1, ITGB3, ITIH5, ITK, JADE1, JAK1, JAK2, JARID2, JCHAIN, JUN, KAT2B, KBTBD2, KDM3A, KDM5B, KDR, KEAP1, KLF13, KLF4, KLF6, KLHL5, KPNA4, KRAS, KRCC1, KREMEN2, KRT80, LAMC2, LATS2, LCLAT1, LCORL, LDOC1, LFNG, LIF, LIFR, LIN28A, LIN7C, LLGL1, LNX2, LOX, LPL, LRIF1, LRRC59, LY6K, MAFB, MAP2K1, MAP3K10, MAP3K14, MAPK1, MAPK13, MAPK14, MARF1, MASP1, MASTL, MATR3, MBNL3, MCL1, MCM8, MECP2, MEF2A, MEGF9, MEIS1, MITF, MLH1, MMP11, MMP16, MMP2, MORC3, MOSPD1, MOSPD2, MPL, MPZL1, MRPL18, MRPS27, MSH2, MSH6, MSI2, MT-CYB, MTMR3, MTNAP1, MTOR, MTUS1, MUC1, MXD1, MXI1, MYB, MYBL1, MYC, MYCN, MYD88, MYLK, MYO10, MYO1D, MYO1E, N4BP1, NAIF1, NANOG, NARS1, NASP, NAV3, NCOA3, NF1, NFATC2IP, NFIA, NFKB1, NFKBIA, NIBAN2, NKX3-1, NLK, NMI, NOS3, NOTCH1, NOTCH2, NOVA1, NR1H3, NRAS, NSD3, NT5E, NTRK3, OLR1, OPRM1, PAK2, PALD1, PALS1, PATJ, PBRM1, PBX3, PCDH9, PDCD10, PDCD4, PDE3A, PDGFRB, PDLIM5, PEA15, PER1, PGR, PHACTR2, PHACTR4, PHC2, PHF14, PHLDA1, PHLPP2, PICALM, PIK3CG, PIK3R1, PKIA, PKN2, PLAG1, PLS1, PLXND1, PODXL, POLE3, POLE4, PPL, PPM1D, PPP1R13B, PPP3CA, PRAP1, PRDM1, PRKAR1A, PRKCD, PRKCE, PRKCI, PRKN, PROX1, PSIP1, PSMG1, PTEN, PTN, PTPN11, PTPN22, PTPRJ, PXDN, QKI, RAB11FIP2, RAB1B, RAB23, RAB27B, RAB34, RAB5C, RAB6A, RAC1, RAD51, RAF1, RAI14, RALA, RAN, RAP1B, RAPGEF2, RARA, RASGRP1, RASSF1, RASSF6, RBAK, RCN2, RCOR1, RET, RGS16, RGS5, RHEB, RHOA, RIOK3, RIT1, RLIG1, RNASEL, RNF123, RNF2, ROBO1, RPTOR, RTN2, RUNX1, RUNX2, S100B, SACM1L, SALL4, SAMHD1, SAP30L, SAPCD2, SASH1, SCAMP1, SDCBP, SECISBP2, SEL1L, SELE, SERPINB5, SERPINB9, SERPINH1, SETDB1, SFRP2, SFRP4, SH3BP4, SH3GL2, SH3PXD2A, SHANK2, SIAH1, SIRT1, SIRT7, SIX2, SKI, SLC22A7, SLC25A40, SLC30A1, SLC33A1, SLC35F2, SMAD1, SMAD2, SMAD3, SMAD4, SMAD5, SMARCA4, SMARCA5, SNAP29, SNCG, SND1, SNX24, SOCS1, SOCS3, SOCS6, SOD2, SOX17, SOX6, SPARC, SPI1, SPP1, SRGAP1, SRGAP2, SSX2IP, STAT1, STAT3, STAT6, SYNE2, SYPL1, TAB2, TACSTD2, TAF5L, TBC1D14, TBC1D8B, TBCA, TCF12, TCF4, TCL1A, TDG, TEF, TERF1, TERT, TET1, TET2, TET3, TFAM, TFCP2, TFEB, TGFB3, TGFBR1, TGFBRAP1, THRB, TIMP1, TIMP3, TLE1, TLE4, TM6SF1, TMED7, TMT1A, TNFAIP3, TNFRSF10A, TNFRSF11B, TNFSF11, TOMM20, TP53, TP53INP1, TRAF4, TRAF6, TRAK1, TRAM1, TRIM32, TRIM63, TRIM68, TRIP13, TRPS1, TSHZ3, TSPAN14, TTF1, TUBB2A, TUSC3, TWF1, TWIST1, TXNDC12, TXNRD1, TXNRD2, UBE2J1, UBE2L3, UBL3, UBQLN1, UBTD2, UFL1, UPF2, UQCRFS1, VAMP3, VCAM1, VDAC1, VEGFA, VEZF1, VHL, VIM, VPS18, VPS35L, VPS51, VSNL1, WBP1L, WDFY1, WDR26, WEE1, WIF1, WNK1, WWC1, XIAP, YWHAZ, ZBTB7A, ZEB1, ZFP36, ZIC3, ZNF248, ZNF254, ZNF28, ZNF431, ZNF493, ZNF561, ZNF611, ZNF652, ZNF714, ZNF763, ZNF83

Column: 44318_2024_67_MOESM4_ESM.xlsx-Dataset_EV3-Unnamed_6
Genes (54): ABCA1, ABCG1, ADORA2B, BAX, BCL2L11, BMI1, CDKN1A, CPEB4, CSF1, CTDSP1, CYP2C9, DCX, E2F3, EGFR, EPHB1, EPHB2, FADD, FBXW7, IGF1, ISL1, KLF4, LGALS3, LIN28A, MAPK14, MTOR, NANOG, NECTIN4, NEK2, NTRK3, PA2G4, PDK1, PFKL, PIK3R1, POU5F1, PTEN, RELN, RET, RICTOR, RNF43, RXRA, SIRT1, SMAD2, SNAI1, SNAI2, SNAP25, SOX2, SPTAN1, SREBF1, SREBF2, SUZ12, TCEAL1, TGFBR1, VEGFC, WEE1

Column: 44318_2024_67_MOESM4_ESM.xlsx-Dataset_EV3-Unnamed_9
Genes (583): ABCA1, ABCB1, ABCC1, ABCG2, ACVR1, ADA, ADAM9, ADCY6, ADGRE5, ADM, AKT1, AKT2, ALCAM, ALDH1A1, ALK, ANKRD46, ANP32A, APAF1, APC, APP, ARID1A, ARK2N, ATG16L1, ATG4D, ATG5, ATM, ATOSA, ATP5F1B, ATXN1, BAG3, BASP1, BAX, BBC3, BCL10, BCL2, BCL2L11, BCL6, BDNF, BMF, BMI1, BMPR2, BNIP3, BRAF, BTG2, CAB39L, CADM1, CAMK2N1, CASP3, CASP7, CASP8, CBX4, CCKBR, CCL20, CCN2, CCND1, CCND2, CCND3, CCNE1, CCNE2, CCNG2, CCNYL1, CCR1, CD44, CDC25A, CDC25B, CDC27, CDH5, CDK2AP1, CDK6, CDK8, CDKN1A, CDKN1B, CDKN1C, CEBPB, CERS2, CFTR, CLU, CNN3, COL1A1, COL3A1, COL4A1, CORO1A, COXFA4, CPEB1, CPPED1, CRISP2, CRK, CRKL, CTNNB1, CUL5, CXCL10, CXCL12, CXCL2, CXCR4, CYBB, CYLD, CYP19A1, CYP2C9, DAB2, DAXX, DDAH1, DDX6, DERL1, DICER1, DIRAS3, DKK2, DNM1L, DNMT1, DNMT3A, DNMT3B, DNPEP, DOCK4, DOCK5, DOCK7, DPYD, DTNB, DUSP1, DUSP10, E2F1, E2F2, E2F3, E2F5, EED, EGFL7, EGFR, EGLN1, EIF2S1, EIF4A2, ELAVL4, ENDOU, EOMES, ERBB2, ERRFI1, ESR1, ETS1, EYA1, EZH2, FAS, FASLG, FASN, FBN2, FBXO11, FBXW7, FGA, FGB, FGF9, FGFRL1, FGG, FHIT, FMOD, FMR1, FNDC3B, FOS, FOXO1, FOXO3, FOXP3, FSCN1, FSTL1, FYN, FZD6, GABARAPL1, GADD45A, GALC, GALNT16, GALNT7, GATA2, GATA3, GDF5, GDNF, GFI1, GJA1, GLI3, GNAI2, GNAI3, GOLT1A, GRB10, GRB2, GRSF1, GSK3B, HDAC4, HDAC7, HELLS, HIF1A, HIPK2, HIPK3, HK2, HLA-G, HMGB1, HMGCR, HMGN5, HNF4A, HNRNPA2B1, HNRNPK, HOXA10, HOXA9, HOXB3, HOXB5, HPGD, HRAS, HTR1B, IARS1, ICAM1, ICOSLG, IFNG, IGF1, IGF1R, IGF2BP1, IGFBP2, IGFBP5, IKBKB, IL12A, IL13RA1, IL1B, IL4, ILF2, ILF3, INO80, INPP4B, IRAK1, IRS1, IRS2, ISCU, ITCH, ITGA3, ITGA5, ITGB1, ITGB4, ITGB8, JAG1, JAK1, JAK2, JARID2, JMY, KAT2B, KATNBL1, KEAP1, KIT, KLF4, KLF5, KLF6, KMT5A, KRAS, KSR1, LAMC1, LAMP2, LDHA, LDLR, LIMK1, LPIN1, LRP6, LRRFIP1, LYPLA1, MACC1, MAFB, MAP2K3, MAP2K4, MAP3K4, MAP3K8, MAP3K9, MAPK1, MAPK14, MAPK7, MAPK9, MARCKS, MBNL1, MBNL2, MBNL3, MCL1, MDM2, MECP2, MEF2C, MEGF9, MEIS1, MERTK, MET, MFN2, MGMT, MITF, MMD, MMP1, MMP13, MMP14, MMP2, MMP7, MMP9, MRC1, MRPS10, MSC, MSH2, MSH3, MSH6, MSLN, MT-CO2, MTAP, MTOR, MTSS1, MTTP, MUC17, MYBL2, MYC, MYCN, MYD88, MYO6, MYT1, NAV3, NCAPG, NCOA3, NFATC1, NFE2L2, NFIA, NFIB, NFKB2, NFKBIA, NIBAN1, NKD1, NLK, NOTCH1, NPNT, NR1I2, NR2C2, NRP1, NTF3, OSBPL8, OSTM1, OXTR, P4HA1, PAK1, PAX3, PAX6, PBX3, PBXIP1, PCBP1, PCGF2, PDCD4, PDGFRA, PDHA2, PDIA3, PDS5B, PELI1, PGR, PHACTR2, PHACTR4, PHB1, PHLPP2, PIAS3, PIK3CB, PIK3CD, PIK3CG, PIK3R1, PIK3R2, PIK3R3, PIM1, PIN1, PINK1, PITPNC1, PKD2, PLAG1, PLAT, PLK2, PLOD3, PLXNC1, PPARA, PPARG, PPIF, PPP2R2A, PRDM1, PRKAA2, PRKAB1, PRMT5, PRRX1, PSAP, PSMD9, PSME3, PTBP1, PTEN, PTGER4, PTGS2, PTK2, PTPN14, PTPN7, PTPN9, PTX3, PUM1, PUM2, PURA, PYM1, QKI, RAB5A, RAC1, RAD51, RAF1, RALA, RAP1B, RARA, RASA1, RASGRP1, RB1, RBL1, RBL2, RECK, REL, RELA, REST, REV1, RFFL, RGS3, RGS5, RHO, RHOA, RHOB, RHOC, RHOU, RIOK3, RMND5A, RNF183, ROCK1, ROCK2, RPS6KA5, RPS7, RREB1, RTN4, RUNX1, RUNX2, RUNX3, RXRA, S1PR1, SACK1F, SASH1, SATB1, SCARB1, SDC1, SECISBP2L, SELE, SEMA6A, SEMA7A, SERPINB5, SERPINE1, SERPINI1, SETD2, SFRP1, SIGLEC1, SIRT1, SIRT2, SIRT4, SKP2, SLC1A1, SLC2A4, SLC45A3, SLC6A6, SLC6A8, SLC7A11, SLC7A5, SMAD2, SMAD4, SMAD5, SMAD7, SMARCA4, SMARCD1, SMN1, SMURF1, SNAI1, SNAI2, SNCA, SNX16, SOCS1, SOCS6, SOD2, SOD3, SOX2, SOX4, SOX5, SOX9, SP1, SP3, SP4, SPATS2L, SPRED1, SPRY2, SRCIN1, SRF, SRSF1, SSX2IP, STAT1, STAT3, STAT5A, STMN1, STRADB, STUB1, SUFU, SUZ12, SYCP1, SYK, TAP1, TBC1D9, TCEAL1, TCF21, TCF4, TEK, TERT, TET2, TFPI, TGFB1, TGFB2, TGFBI, TGFBR1, TGFBR2, TGFBR3, TGIF1, TGIF2, THRB, TIAM1, TICAM2, TIMP1, TIMP3, TIPARP, TLR2, TLR3, TM9SF3, TMED7, TNF, TNFAIP3, TNFRSF10A, TNFRSF10B, TNFSF10, TNFSF11, TOB2, TOM1, TOPORS, TOR1AIP2, TP53, TP53BP2, TP53INP1, TP63, TPM1, TRAF7, TRAPPC2B, TRIB3, TRIM27, TRIM31, TRIM8, TRPS1, TTN, TUG1, TUSC2, TUSC3, TWF1, TWF2, TWIST1, UBE2A, UBE2I, UBE2N, USP4, VAV2, VCAM1, VDAC1, VEGFA, VEGFC, VGLL4, VHL, VIM, WDR77, WEE1, WFS1, WIF1, WNK1, WNT1, WNT10A, WNT10B, WNT5A, WWP1, XIAP, XRCC2, YAP1, YOD1, YWHAZ, YY1, ZBTB10, ZBTB4, ZEB1, ZEB2, ZFAND5, ZFX, ZNRD2

Column: 44318_2024_67_MOESM4_ESM.xlsx-Dataset_EV3-Unnamed_12
Genes (558): ABCA1, ABCB1, ABCB9, ABCG2, ACVR1, ACVR1B, ACVR2B, ADAM10, ADAM12, ADAM15, ADAM17, ADORA2B, AGO2, AGPAT2, AKT1, AKT2, AKT3, ALCAM, AMACR, AMFR, ANGPTL4, APC, APOBEC3A, AQP4, ARHGAP19, ARK2N, ARL4C, ATF3, ATG4A, ATM, ATP1B1, AURKB, AXIN2, BACE1, BAG4, BAX, BBC3, BCAR1, BCL2, BCL2L11, BCL2L12, BCLAF1, BECN1, BMAL1, BMI1, BMP1, BNIP3, BOD1, BRCA1, CAB39, CAB39L, CAPNS1, CARD10, CASP3, CASR, CAV1, CCDC6, CCKBR, CCL3, CCL4, CCN1, CCN2, CCNA2, CCND1, CCND2, CCNE1, CCNE2, CCNG1, CCNL1, CCNT1, CCNT2, CCNYL1, CD274, CD276, CD34, CD47, CDC25C, CDC42, CDC6, CDC7, CDH11, CDH2, CDH5, CDK1, CDK4, CDK6, CDK8, CDKN1A, CDKN1B, CDKN2A, CDKN2D, CEMIP2, CHD1, CHEK1, CKS2, CNDP2, CNN3, CNOT6, COL10A1, COL15A1, COL1A1, COL1A2, COL21A1, COL3A1, COL4A1, COL4A2, COL5A1, COL5A2, COL5A3, COL6A2, COL6A3, COL7A1, COPS5, CORO1A, CPEB2, CPEB3, CPEB4, CPNE3, CPPED1, CREB1, CREB5, CRISP2, CRYBG1, CSF1, CTDSPL, CTNNBIP1, CTNND1, CUL5, CX3CL1, CYBB, CYP11B2, CYP1B1, CYP3A4, DCBLD2, DDR1, DEDD, DHFR, DICER1, DIXDC1, DKK3, DLG5, DNAJB11, DND1, DNMT1, DNMT3A, DNMT3B, DOCK6, DPYD, DRD1, DSC2, DTL, DUSP2, DUSP4, DUSP5, DYRK2, E2F1, E2F2, E2F3, E2F7, EDEM1, EDNRA, EGFR, EGR2, EIF2S3, ELAVL1, EMP1, ENDOU, ERBB2, ERBB4, ERCC3, ERCC4, ESR1, EYA4, EZH2, FAF1, FAS, FBN1, FBXW7, FEN1, FGA, FGB, FGF11, FGF9, FGFR3, FGG, FKBP5, FOS, FOXJ3, FOXM1, FOXO1, FRAT2, FRY, FRZB, FSCN1, FURIN, FUT8, FZD4, FZD5, FZD7, GADD45A, GAP43, GAPDH, GATA3, GDAP1, GRB10, GRHL1, GRN, GSK3B, H2AX, H3-3A, HBEGF, HDAC4, HECTD1, HES1, HGF, HIF1A, HIP1R, HIVEP1, HLA-G, HMGA1, HMGA2, HMGB1, HMGB3, HMGCR, HMOX1, HNF4A, HNF4G, HNRNPD, HNRNPK, HOXA1, HOXA10, HOXA5, HOXA7, HOXA9, HRH1, HSP90AA1, HSPA1B, IFNB1, IFNG, IGF1, IGF1R, IGFBP1, IKBKB, IL10, IL18, IL1A, IL1B, IL1RAP, IL32, IL36R, IL4, IL6, IL6R, IMPDH1, INSIG1, IRAK1, ITGA3, ITGA5, ITGA6, ITGA9, ITGAV, ITGB1, ITGB3, ITSN1, JAG1, JPH2, KAT2B, KCNC1, KDM1B, KDM2A, KDM5B, KHSRP, KIF1B, KIF20B, KIT, KLF4, KRT7, LAMA2, LAMC1, LAMC2, LARP1, LASP1, LDHA, LDHB, LDLR, LGR5, LIF, LIN28A, LIN28B, LMNB2, LOX, LOXL2, LOXL4, LPIN1, LPP, LRP6, LRRC32, LRRK2, MAD2L1, MAFB, MALT1, MAP3K1, MAP3K2, MAP3K9, MAPK1, MAPK14, MAPK7, MAT2A, MBD6, MCL1, MCM10, MCM4, MDM2, MECP2, MEN1, MET, MFF, MGLL, MIF, MIS12, MLEC, MLH1, MMP13, MMP14, MMP15, MMP16, MMP2, MMP24, MMP9, MT1M, MTDH, MTMR3, MTOR, MXD1, MXI1, MYC, MYCN, MYO1B, MYO6, NAMPT, NASP, NCAN, NCOA3, NCSTN, NDST1, NFAT5, NFATC3, NFKB1, NFKBIA, NID1, NKIRAS2, NLK, NOB1, NOS2, NOS3, NOTCH1, NOVA1, NOX4, NPAS4, NR2F2, NR5A2, NRAS, NRP1, OSBPL6, OSR1, OXTR, PAK4, PATZ1, PAX3, PAX7, PAX8, PCNA, PDGFA, PDGFB, PDGFC, PDGFRA, PDGFRB, PDPN, PER1, PER2, PGGT1B, PHACTR2, PHB1, PHLDB2, PIK3C2A, PIK3CA, PIK3CG, PIK3R1, PIK3R3, PIM1, PINK1, PKD1, PLAG1, PLK2, PLOD2, PODXL, POLD1, PPARG, PPIC, PPP1CB, PPP1R13B, PRDX3, PRDX6, PRKAB1, PRKCA, PRKCD, PRKCH, PROM1, PRPF38A, PSAP, PTEN, PTGS2, PTPN12, PTPN13, PTPN23, PTPN9, PTPRF, PTPRT, RAB14, RAB27A, RAB2A, RAB5A, RAC1, RACGAP1, RARB, RAVER2, RAX, RB1, RBX1, RCBTB1, RCC2, RECK, REG4, RET, RFX7, RIOK3, RMND5A, ROCK1, ROCK2, ROR1, ROR2, RRM2, RUNX1, RUNX2, S100A12, S100A8, S100B, S1PR1, SCN5A, SEMA6A, SERBP1, SERPINE1, SERPINH1, SET, SETD2, SFPQ, SFRP1, SH3PXD2A, SHC1, SIGLEC8, SIRT1, SLC2A1, SLC5A5, SLC6A4, SLC7A6, SMAD1, SMAD2, SMAD4, SMARCA5, SMARCB1, SNAI3, SNX24, SOCS2, SOCS6, SOX4, SOX5, SP1, SPARC, SRSF10, ST14, ST3GAL6, ST7L, ST8SIA4, STAT1, STAT3, STRADB, STX16, SUCO, TAB2, TACC3, TAF9B, TARBP1, TBX21, TCEAL1, TCL1A, TDG, TET1, TET2, TFAP2C, TFF1, TGFB1, TGFB2, TGFB3, TGFBR1, TGIF2, THBS1, THBS2, THBS4, TIAM1, TIPARP, TLN2, TLR4, TMED7, TMEM132A, TMEM92, TNF, TNFAIP3, TNK2, TOP1, TP53, TP53I3, TRAF6, TRAPPC2B, TRIB2, TRIB3, TRIM11, TRPC6, TSC1, TUBA1A, TUBB2A, TUT4, TWF1, UBC, UBD, UHRF1, USP28, USP6NL, VDR, VEGFA, VEGFC, VEZT, WASL, WDR26, WDR82, WEE1, WNK1, WNT1, WNT16, WNT4, XBP1, XIAP, XRCC1, ZEB2, ZNF117, ZNF217, ZNF317, ZNRD2, ZNRF3

Column: 44318_2024_67_MOESM4_ESM.xlsx-Dataset_EV3-Unnamed_15
Genes (859): AAAS, ABCA1, ABCC4, ABCF1, ABCF2, ABHD10, ACADM, ACOT8, ACP2, ACTG1, ACVR2A, ADGRE5, ADSS2, AFG2A, AFG3L2, AGK, AGO1, AGO4, AGRN, AHCYL1, AHCYL2, AHNAK2, AIFM2, AIMP1, AK2, AKT1, AKT3, ALDH18A1, ALDH2, ALG2, ALG3, AMMECR1, ANKLE2, ANKRD17, ANPEP, AP2A1, AP2B1, AP2M1, APOE, APP, ARHGAP12, ARHGDIA, ARID4B, ARL2, ARL4C, ARPC5L, ASB6, ASCC3, ASNS, ATG16L1, ATG9A, ATL2, ATM, ATP6V1B2, ATP6V1E1, ATP8A2, ATXN2L, AUP1, AURKB, AXIN2, B4GALT1, BACE1, BAG6, BAMBI, BCAS2, BCCIP, BCL10, BCL2, BCL2L1, BCL2L11, BMI1, BMP2, BMP4, BMPR2, BMS1, BNIP2, BRCA1, BTF3, BYSL, BZW1, C17orf75, C1orf56, CA12, CACNA2D1, CADM1, CALR, CAMK2G, CAPRIN1, CARD19, CASK, CASP3, CASP7, CASP8, CASP9, CAV1, CAV2, CBX5, CCL1, CCL5, CCND1, CCND2, CCND3, CCNE1, CCNJ, CCNL1, CCNT2, CCPG1, CCR7, CCT6B, CD44, CD55, CD8A, CDC123, CDC20, CDC23, CDC25A, CDC34, CDC5L, CDCA8, CDIPT, CDK2, CDK5RAP1, CDK6, CDK9, CDKN1A, CDKN2A, CDS2, CENPF, CERS2, CHEK1, CHORDC1, CHP1, CHRNB1, CHUK, CIAO2B, CIB1, CKAP5, CLASP1, CLCN3, CLNS1A, CLUH, CMPK1, CNOT4, CNOT7, CNPY3, COA6, COA7, COL1A2, COMT, COPS5, COPS6, COPS7B, COPS8, CPT1A, CREB1, CRIM1, CRKL, CSDE1, CUL4A, CYCS, CYP19A1, CYP2C8, DAB2, DAP3, DAPK1, DAPK3, DCAF13, DCAF7, DCUN1D5, DDX21, DDX31, DDX3X, DDX3Y, DDX41, DDX52, DDX54, DHX36, DHX37, DHX8, DIABLO, DICER1, DKC1, DLD, DLK1, DMAP1, DMD, DMTF1, DNAAF5, DNAJA1, DNAJA2, DNAJA4, DNAJB1, DNAJB4, DNAJC1, DNAJC15, DNAJC2, DNAJC27, DNAJC9, DNTTIP2, DOCK5, DSP, DTD1, DUSP14, DUSP2, E2F1, E2F2, E2F3, EARS2, ECPAS, EDC4, EEF1A1, EEF1G, EEF2, EFNB2, EGFR, EGLN3, EGR2, EGR3, EIF1, EIF2A, EIF2B2, EIF2B5, EIF3A, EIF3C, EIF3CL, EIF3E, EIF3F, EIF3H, EIF3K, EIF3M, EIF4A1, EIF4B, EIF4E, EIF4G1, EIF4G3, EIF5, EIF5B, ELAC2, ELOVL1, ELOVL5, ELP3, EMC6, EML4, ENY2, EPHA2, EPHB4, ERLIN2, ESR1, ETS2, EWSR1, EZH2, F2, FAS, FASTK, FASTKD2, FASTKD4, FBXO31, FDXR, FGF2, FGF7, FGFR1, FN1, FNDC3B, FNTA, FOXA1, FOXO1, FTH1, FTL, FUT4, G3BP2, GAB2, GALNT3, GALNT7, GATA4, GEMIN4, GEMIN5, GFM1, GFPT1, GJA1, GLT8D1, GNL3L, GOLT1B, GPAM, GPATCH4, GPD1, GPR137B, GPS1, GRB2, GRPEL2, GRWD1, GSTM4, GTF3C1, GTF3C2, GTF3C3, GTF3C4, GTPBP8, HARS1, HARS2, HAS2, HBP1, HEATR1, HIF1A, HIGD1A, HIPK3, HK2, HMGA1, HMGA2, HMOX1, HNRNPDL, HOXA10, HOXA9, HOXB8, HOXC8, HRAS, HSD17B8, HSP90AA1, HSPA1A, HSPA1B, HSPA4L, HSPA5, HSPA9, HSPB2, HSPBP1, HSPD1, HSPH1, HTRA1, HYAL3, IARS1, ICAM1, ID2, IDH3A, IFNG, IFRD1, IFRD2, IGF1R, IGF2, IGF2BP1, IGF2R, IL10, IL13, IL6, IMPDH2, INF2, INTS5, IPO11, IPO4, IPO7, IRF2, ITGA2, ITGB3, ITGB4, ITGB8, IWS1, JAK1, JUNB, KAT2B, KCNN4, KDM2A, KDR, KDSR, KIDINS220, KIF14, KIF23, KIF2A, KIF2C, KIF5B, KIN, KIT, KLF13, KLF4, KLK10, KLK6, KPNA1, KPNA2, KPNA3, KRAS, KRT7, L1CAM, LAMB1, LAMB3, LAMC1, LAMTOR1, LAMTOR2, LAMTOR3, LAMTOR4, LAMTOR5, LARP1, LARP4, LATS2, LIMK1, LIN28A, LIN7C, LMAN2L, LMF2, LMO7, LRPPRC, LSG1, LSM10, LUC7L, LUZP1, LY6K, LYAR, LYPLA2, MACF1, MAIP1, MALSU1, MAP2K3, MAP3K12, MAP3K5, MAP4, MAP4K3, MAP7, MAPK1, MAPK14, MAPK8, MAPK9, MCL1, MCU, MDN1, MECP2, MED6, MEF2D, MEIS1, MEPCE, MERTK, MET, METAP2, MFN2, MICU2, MIX23, MKI67, MLLT1, MLLT11, MMP2, MMS19, MN1, MORF4L1, MOV10, MPDU1, MPL, MRFAP1, MRM3, MRPL1, MRPL10, MRPL12, MRPL21, MRPL3, MRPS10, MRPS14, MRPS2, MRPS23, MRPS25, MRPS31, MRPS35, MRRF, MTHFD1L, MTHFD2, MTOR, MUC17, MYB, MYC, MYH9, MYLIP, NAA10, NAA15, NAA25, NABP1, NACA, NAMPT, NAPG, NARS1, NARS2, NCAPD2, NCAPG, NCOA3, NCOR2, NDUFA9, NDUFAF4, NEFM, NEMF, NF2, NFKB1, NIBAN2, NKIRAS2, NKX2-1, NLE1, NOB1, NOC3L, NOC4L, NOL11, NOP10, NOP14, NOP53, NOTCH2, NPAT, NPR3, NR1I2, NRAS, NRP1, NT5C3A, NTHL1, NUFIP2, NUP160, NUP50, OGDH, OXNAD1, PA2G4, PABPC4, PACSIN3, PAFAH1B2, PAK1, PAK1IP1, PANX1, PCK2, PCMT1, PDCD4, PDF, PDGFA, PDHX, PDIA6, PDLIM5, PDPR, PEDS1-UBE2V1, PELO, PEX14, PGRMC1, PHIP, PHLDA2, PHLDB2, PHLPP1, PHLPP2, PIM1, PKD2, PLAUR, PLCXD2, PLEC, PLK1, PLOD2, PLRG1, PNP, PNPLA6, POFUT1, POLDIP2, POLR1C, POLR3A, PON2, PPA1, PPAN, PPARG, PPIF, PPM1D, PPP2R1A, PPP2R5C, PPP6C, PPT1, PRDM1, PRDM4, PRKAR1A, PRNP, PRPSAP1, PRRC2C, PSAT1, PSMC2, PSMD11, PSMD12, PSME3, PSME4, PSPH, PTCD3, PTEN, PTGS2, PTPRJ, PTPRO, PTRH1, PUM1, PURA, PVR, PYGB, QSOX2, RAB11FIP1, RAB12, RAB1A, RAB1B, RAB21, RAB30, RAB40C, RABGGTB, RACGAP1, RAD51, RAF1, RANGAP1, RARS1, RAVER2, RB1, RBL1, RBL2, RBM15B, RBM28, RBM6, RBMS1, RBMS3, RCC1L, RCL1, RDX, RECK, REPIN1, RFT1, RHOF, RIF1, RIOX2, RMDN1, RND3, RPL10, RPL10L, RPL12, RPL13, RPL14, RPL21, RPL27A, RPL3, RPL30, RPL31, RPL4, RPL5, RPL6, RPL9, RPLP0, RPLP1, RPRD1B, RPRD2, RPS12, RPS2, RPS25, RPS27, RPS3A, RPS6, RPS6KB1, RPSA, RRM2, RRP12, RRP15, RRP36, RRP9, RTN4, RUNX1, RUNX3, SACM1L, SCAF4, SCAMP3, SDHAF2, SEC11A, SEC24A, SEC61A1, SELE, SELENOI, SERBP1, SERP1, SERPINB5, SERPINE2, SFXN1, SGTA, SHOC2, SIRPA, SKAP2, SLC11A2, SLC12A2, SLC16A3, SLC1A5, SLC20A1, SLC25A22, SLC25A32, SLC25A6, SLC27A4, SLC29A1, SLC2A3, SLC2A4, SLC30A1, SLC35B2, SLC38A1, SLC38A2, SLC38A5, SLC39A14, SLC3A2, SLC4A1AP, SLC5A5, SLC6A4, SLC7A1, SLC7A5, SLIRP, SMAD1, SMAD4, SMAD5, SMAD7, SMARCA2, SMPD4, SMURF1, SNRPA1, SNRPB2, SNX12, SNX15, SNX6, SOCS1, SOCS3, SOCS4, SOCS6, SON, SOX6, SPCS3, SPOUT1, SPTBN2, SPTLC1, SQSTM1, SRP19, SRP68, SRP72, SRPK1, SRPRA, SRPRB, SSU72, STAT3, STAU1, STEAP3, STIP1, STK11, STRAP, STX4, STXBP3, SUCLA2, SUPT16H, SYF2, SYPL1, TACO1, TAF15, TAF9, TBC1D9, TBL3, TCEAL1, TCF3, TELO2, TFAP4, TFPI, TG, TGFBI, TGFBR1, TGFBR2, THBS1, THEM4, TIMM10B, TIMM13, TIMM17A, TIMP2, TIMP3, TLR4, TMBIM6, TMED7, TMEM109, TMEM126A, TMEM184B, TMEM41A, TMEM43, TMEM87A, TMTC3, TNFAIP2, TNFRSF10A, TNFRSF12A, TNFSF12, TNFSF9, TNPO1, TNPO3, TOMM34, TOR4A, TP53, TP53INP1, TPBG, TPM3, TPPP3, TPT1, TRAP1, TRIM32, TRIM71, TRIM8, TRIP10, TRMT1, TRMT10C, TRUB2, TSG101, TSPAN3, TSPYL2, TTC1, TTC17, TTF2, TTLL12, TUBA1C, TUBB, TUBB3, TUBB4B, TUSC2, TXN2, UBE2C, UBE2S, UBE4A, UCP2, UGDH, UGT8, UHRF1, UHRF2, UNG, UQCC3, USP7, USP9X, UTP14A, UTP15, UTP20, UTP23, UTP25, UTP3, UTP4, UXT, VAMP8, VASN, VDR, VEGFA, VIM, VMA21, VMP1, VTI1B, WARS1, WBP11, WDR18, WDR3, WDR43, WDR75, WEE1, WNT3A, WNT5A, WT1, XPNPEP3, XPO1, XPO7, XPOT, YAP1, YARS2, YBX1, YBX3, YES1, YIF1B, YIPF4, YWHAH, ZBTB4, ZC3H11A, ZFP36L1, ZHX1, ZMPSTE24, ZNF598, ZNF622, ZNFX1, ZNRD2, ZRANB2, ZYX

Column: 44318_2024_67_MOESM4_ESM.xlsx-Dataset_EV3-Unnamed_18
Genes (334): ABCA1, ABCA2, ABCB1, ABCB9, ABCC1, ACLY, ACTC1, ACVR1B, ACVR1C, ADGRL4, AIFM3, AKAP12, AKT1, AKT2, ALDH5A1, ALKBH6, ANO1, APC, APOE, ARHGAP12, ARHGAP5, ARHGEF28, ARID4B, ARPC5, ATF6, ATG7, ATP11C, ATP7A, ATXN1, BACE1, BCL2, BCL2L11, BCL3, BDNF, BECN1, BMI1, BMP6, BMP7, BMPR1B, BMPR2, BNIP3, BSG, BTG1, BTK, BTN2A2, CASP8AP2, CASQ1, CAV1, CBX1, CCL2, CCN1, CCN2, CCNA2, CCND1, CCNL1, CCR7, CD151, CD1C, CD44, CDH1, CDH2, CDK10, CDKN1A, CDKN1B, CDKN1C, CENPF, CHD9, CLASP2, CLTC, COL4A2, COXFA4, CPEB2, CPEB4, CREB1, CSF1R, CSNK2A1, CTSC, CUL5, CXCR2, CXCR4, CYP19A1, DDAH1, DDR1, DENND6A, DIMT1, DNAJA4, DNMT1, DNMT3A, DNMT3B, DRAM1, E2F3, EDN1, EEF1A2, EFNA3, EHD2, ELK3, ERBB2, ERBB3, ERN1, ESR1, ESRRB, ETS1, ETS2, EXOG, EZH2, FAM162A, FGF2, FGFR3, FGFRL1, FOS, FOXC1, FOXN3, FOXO1, FOXP3, FZD4, FZD6, GAS1, GCM1, GJA1, GPD1L, GPR78, GRK4, GSK3B, HDAC4, HDAC6, HECTD1, HIF1A, HIF3A, HIPK1, HIPK3, HK2, HMGA2, HMGB1, HOXA1, HOXA3, HOXA9, HRAS, HSD17B1, HSPA5, HTR2C, ID1, IGF1R, IGFBP3, IKBKB, INPP5A, IRF5, ISCU, ITGA3, ITGA5, JAG1, JUN, JUNB, KAT2A, KAT2B, KCMF1, KL, KRAS, LDHA, LDHB, LDLR, LGALS1, LGALS9, LIF, LIN7A, MAFB, MAOA, MAP3K11, MAP3K2, MAP4K3, MAT1A, MCL1, MCM3, MDGA1, MECOM, MECP2, MED28, MED6, MEIS1, MET, MIB1, MID1IP1, MMP11, MMP14, MNT, MRE11, MTA1, MTA3, MTDH, MTHFR, MTUS1, MUC1, MXD1, MYBL2, MYC, MYCBP, MYCN, MYLIP, MYORG, NCAM1, NCOA1, NCOA3, NCSTN, NDFIP1, NECTIN1, NET1, NFKB1, NFKBIA, NIPBL, NKD1, NOTCH1, NPTX1, NR5A2, NTRK2, NTRK3, OIP5, OSCP1, P2RX5, P2RX7, P4HB, PAK5, PBX3, PDCD10, PDE4B, PDE4D, PDIA3, PIAS3, PIK3CA, PIK3CD, PIM1, PITX1, PIWIL4, PKNOX1, PLIN2, PLK1, PPARA, PPM1B, PPM1K, PPP2R5E, PRKAA1, PSG4, PSMD9, PTAR1, PTBP3, PTEN, PTGS2, PTMS, PTP4A3, PTPN1, PTPN2, PTTG1, RAB21, RAB5B, RAD52, RAP1B, RCOR1, RELA, REM1, RGS2, RHOT1, RNASE1, RND1, ROCK2, RUNX3, SDHD, SEH1L, SERTAD2, SETD2, SFRP1, SGSM3, SH3BGRL, SIRPB2, SIRT1, SLC27A1, SLC2A1, SMAD2, SMAD3, SMAD4, SMARCA2, SMARCA4, SMARCB1, SMCHD1, SMR3B, SNAI1, SOCS1, SOX9, SP1, ST13, STMN1, SULT1E1, SWT1, TACC1, TACC3, TBC1D9, TCEAL1, TCF7, TERF2IP, TET2, TFRC, TGFB1, TGFB2, TGFBR1, TGFBR2, TGIF2, THRB, THSD7A, TIAM1, TLE3, TLR2, TMEM107, TMEM54, TNFAIP3, TNPO1, TP53, TP53I11, TPD52, TTC9C, TWIST1, TYR, UBQLN1, UBR5, UNG, USP34, VEGFA, VMP1, WDFY2, WEE1, WNK1, WNT1, WNT2, WNT4, XIAP, XPA, ZHX2, ZNF772
